Gene lists read by software from the paper's tables and supplementary files (Rummagene). Names were converted to human gene symbols, whatever the organism studied; row order is not kept.

Genes (236): ABAT ACSL6 ADCY2 ADD2 ADSS2 AHSA1 AP2A2 AP2B1 AP3B2 APP ARPC4 ARPC5L ATIC ATL1 ATP5ME ATP5MF ATP6V0D1 ATP6V1D ATP6V1F BAIAP2 BCAN BIN1 BSG CA2 CAB39 CALB1 CAMK2A CAMK2B CAMK2D CAMKV CAP2 CAPNS1 CCT3 CCT5 CCT7 CEP290 CKB CLASP2 CLDN11 CLTB CNRIP1 COL6A2 COPB1 COQ9 COX4I1 COX5A COX5B COX6C COX7A2 CPLX1 CPNE6 CRYM CSRP1 CTNND2 CTTN CYFIP1 DBI DBNL DCLK1 DDB1 DDX5 DLG4 DNAJC6 DPP6 DPYSL3 DPYSL4 DPYSL5 DSTN DYNLL1 DYNLL2 EEF1A1 EHD1 EIF5A ENPP6 EPB41L1 ERMN EXOC5 EXOC6B F5 FABP5 FBXO41 GAD2 GDA GLO1 GLOD4 GNAQ GNB1 GNB2 GOLGA2 GPD1L GPHN GRB2 GRM2 GSTM5 HNRNPL HNRNPUL2 HOOK3 HPCAL1 HPRT1 HSD17B10 HSPA1A HSPA1B HSPA2 HSPH1 IDH2 IDH3G IGSF8 INA ITPKA ITSN1 KCNAB2 KGD4 KIF2A KTN1 LANCL1 LANCL2 LAP3 LDHA LETM1 LRGUK MAG MAPK3 MAPRE2 MARCKS MBP ME1 ME3 MMAA MOBP MOG MORC1 NAPA NAPB NCALD NCAN NCEH1 NCS1 NDUFA8 NDUFA9 NDUFS2 NDUFS4 NDUFS7 NDUFS8 NEFL NEFM NHERF1 NIPSNAP1 NME2 NONO NPM1 NSFL1C NTM NUCB1 NUDC OAT OXR1 PCBP2 PCCB PCP4 PCSK1N PCYOX1L PDHX PDXP PFKL PFN1 PFN2 PHB2 PICALM PIP4K2B PLCB1 PPFIA3 PPME1 PPP1R1B PPP1R9B PPP2CB PPP3CA PRDM5 PRDX1 PRDX2 PRDX3 PRKACB PRKAR2B PRRT2 PSAP PSD3 PSMA6 PSMC6 PSMD6 PTCD1 PTGES3 PTK6 PTMS PTPN11 QDPR RAB3A RAB7A RAP2B RTN3 RTN4 S100B SDHA SDHC SEPTIN9 SET SETDB1 SFPQ SH3BGRL3 SH3GLB2 SIRT2 SLC12A5 SLC17A7 SLC25A3 SLC2A1 SLC6A11 SNCA SRSF4 SYNE1 SYNGR1 SYP TCP1 TF TKT TOMM20 TPT1 TUFM TXLNG UQCRFS1 USP24 UTP20 VAMP2 VAT1L VBP1 WDR1 WDR33 WDR7 ZXDB
Column: fnagi-06-00225.nxml--Protein
Caption: proteins uniquely regulated in either the cortex or hippocampus. Using VennPlex (Figure 6A: Table **7**)  VennPlex Venn diagram analysis of up and downregulated proteins across the cortex and hippocampus of BTBR mice compared to WT controlsPRRT2DYNLL1DBNLAP3B2VAT1LWDR33GOLGA2LANCL1ME3ITSN1CEP290PCYOX1LERMNCSRP1DBINUCB1EIF5AMMAAPTPN11ZXDBSLC17A7DPYSL4OATPtcdPCBP2QDPRSRSF4ADCY2NDUFS4SLC9A3R1LETM1PRDX3IDH2EXOC5HNRNPUL2PTCD1DDX5PPP1R9BDPP6LAP3KCNAB2SLC12A5HOOK3COX5AWDR1GRM2CAB39RTN3TFFBXO41RAB7ARTN4TCP1PRKAR2BCCT3PRDM5COQ9CLDN11NCALDF5EXOC6BCTTNVBP1PICALMCAPNS1TOMM20MAPK3NUDCRAP2BKIF2ASETDB1ATP6V1DSYNGR1DPYSL3NCANCTNND2CNRIP1UTP20ME1PFN1PPME1APPLANCL2GNAQARPC5LPRDX2CYFIP1HSPA2SFPQTXLNGGRB2CPNE6PDXPGNB2GLOD4OXR1VAMP2HSPA1AHSPA1BPSD3BSGPFN2ATP5J2GNB1DLG4SH3GLB2KTN1RAB3ACCT7SDHCBCANHSPH1ADD2AP2A2DYNLL2GDATKTCOX7A2SNCABAIAP2SH3BGRL3NPM1NIPSNAP1ARPC4NAPACALB1CAMKVCOX6CCOX5BNDUFA9ATP6V0D1NSFL1CLDHAATP6V1FCLTBLRGUKNDUFS8PPP2CBCOX4I1CAMK2DDNAJC6COL6A2CRYMPPP3CASLC2A1PPFIA3CAMK2ASYPAP2B1USP24FABP5SEPT9EHD1CAP2SLC25A3CAMK2BPTGES3PRDX1ATP5IATICGSTM5NDUFS7DCLK1GPD1LHNRNPLNAPBPCSK1NWDR7MAGDDB1MOBPGAD2INATPT1IDH3GPCCBMAPRE2MRPS36MARCKSPSMC6ABATNTMCA2HPCAL1MOGPSMA6SDHACOPB1NONOTUFMADSSIGSF8UQCRFS1CKBPIP4K2BNEFMPSMD6NEFLNDUFA8BIN1PTMSPHB2NDUFS2DSTNCCT5S100BCLASP2EPB41L1PFKLPSAPCPLX1SERPINA3KAHSA1SETATL1PRKACBNME2ITPKANCS1EEF1A1PLCB1ENPP6SYNE1PCP4MBPNCEH1ACSL6GLO1PPP1R1BHSD17B10SIRT2GPHNMORC1SLC6A11PDHXPTK6DPYSL5HPRT1

Genes (633): ABAT ACAT1 ACOT7 ACSL6 ACTN1 ACTR2 ACTR3 ACTR3B ADCY2 ADD1 ADD2 ADSS2 AHCYL1 AHSA1 AK1 AKR1A1 ALB ALDH1L1 ALDOA ALDOC AMPH ANK1 ANK2 ANP32A ANXA5 AP1B1 AP2A1 AP2A2 AP2B1 AP2M1 AP2S1 AP3B2 APOA1 APOE APOO APP AQP4 ARF3 ARHGDIA ARPC2 ARPC4 ARPC5L ASRGL1 ATIC ATL1 ATP13A4 ATP1A1 ATP1A2 ATP1B1 ATP1B2 ATP2A2 ATP2B2 ATP5F1A ATP5F1B ATP5F1C ATP5F1D ATP5IF1 ATP5ME ATP5MF ATP5MG ATP5PB ATP5PF ATP5PO ATP6V0A1 ATP6V0D1 ATP6V1A ATP6V1B2 ATP6V1C1 ATP6V1E1 ATP6V1F ATP6V1G2 ATP6V1H ATP8A1 BAG6 BAIAP2 BASP1 BCAN BIN1 BRK1 BSN C1QBP CA2 CAB39 CACNA2D1 CADM2 CADM3 CADPS CALB1 CALR CAMK2A CAMK2B CAMK2D CAMK2G CAMKV CAND1 CANX CAP1 CAP2 CAPNS1 CAPZA2 CAPZB CCT2 CCT3 CCT4 CCT5 CCT7 CDS2 CEND1 CEP290 CFL1 CISD1 CKB CKM CLDN11 CLTA CLTB CLTC CNP CNRIP1 CNTN1 COL6A2 COPB1 CORO1A COX4I1 COX6B1 COX6C COX7A2 COXFA4 CPLX1 CPLX2 CPNE4 CPNE6 CRMP1 CRYM CS CSRP1 CTNNA2 CTNNB1 CTNND2 CTTN CYC1 CYCS CYFIP1 CYFIP2 CYRIB DARS1 DBI DBN1 DBNL DCLK1 DCTN2 DDAH1 DDB1 DDX17 DDX3X DDX5 DHX9 DIRAS2 DLAT DLD DLG1 DLG2 DLG4 DLST DMXL2 DNAH5 DNAJC6 DNM1 DNM1L DNM2 DNM3 DPP6 DPYSL2 DPYSL3 DPYSL4 DPYSL5 DSTN DYNC1H1 DYNC1I1 DYNLL1 DYNLL2 EEF1A2 EEF1G EEF2 EFHD2 EHD1 EHD3 EIF3I EIF4A1 EIF4A2 EIF4H EIF5A ENDOD1 ENO1 ENO2 ENPP6 EPB41L1 EPB41L2 EPB41L3 EPPK1 EPRS1 ERMN EXOC5 EXOC6B EZR F5 FABP5 FASN FBXO41 FH FKBP1A FLOT2 FMN1 FSCN1 FUS GAD2 GANAB GAP43 GAPDH GATD3 GCC2 GDA GDAP1L1 GDI1 GDI2 GFAP GLO1 GLOD4 GLUD1 GLUL GMFB GNAI1 GNAI2 GNAO1 GNAQ GNAZ GNB1 GNB2 GNG12 GOT1 GOT2 GPD1 GPD1L GPD2 GPHN GPI GPM6A GPM6B GRB2 GRIA2 GRM2 GSTM2 GSTM3 GSTM5 H1-4 H2AC6 H2BC15 HAPLN1 HGS HINT1 HK1 HNRNPA1 HNRNPA2B1 HNRNPA3 HNRNPH2 HNRNPK HNRNPL HNRNPU HNRNPUL2 HOMER1 HOOK3 HPCA HPCAL1 HPCAL4 HPRT1 HSD17B10 HSP90AA1 HSP90AB1 HSP90B1 HSPA12A HSPA1A HSPA2 HSPA4 HSPA4L HSPA5 HSPA8 HSPA9 HSPD1 HSPE1 HSPH1 HYDIN HYOU1 ICAM5 IDH2 IDH3A IDH3G IGSF8 IMMT INA ITPKA ITPR1 ITSN1 KCNA2 KCNA6 KCNAB2 KGD4 KHSRP KIF21B KIF27 KIF2A KIF7 KMT2C KPNB1 KTN1 LANCL1 LANCL2 LAP3 LASP1 LDHA LDHB LETM1 LIN7A LRGUK LSAMP MAG MAP1A MAP1B MAP2 MAP2K1 MAP6 MAPK1 MAPK3 MAPRE2 MAPRE3 MAPT MARCKS MBP MDH1 ME1 ME3 MFN1 MIF MMAA MOBP MOG MORC1 NAP1L4 NAPB NAPG NCALD NCAM1 NCAN NCDN NCEH1 NCKAP1 NCKIPSD NCS1 NDRG2 NDUFA10 NDUFA12 NDUFA2 NDUFA8 NDUFA9 NDUFAB1 NDUFB10 NDUFB6 NDUFC2 NDUFS1 NDUFS2 NDUFS3 NDUFS4 NDUFS5 NDUFS6 NDUFS7 NDUFS8 NDUFV2 NECAB1 NEFH NEFL NEFM NFASC NFU1 NHERF1 NIPSNAP1 NLRP3 NME2 NONO NPEPPS NPM1 NPTN NRAS NRGN NSF NSFL1C NTM NUCB1 NUDC OAT OGDH OPA1 OTUB1 OXCT1 PACSIN1 PAK1 PALM PARK7 PC PCBP1 PCBP2 PCCB PCLO PCMT1 PCP4 PCSK1N PCYOX1L PDHA1 PDHB PDHX PDIA3 PDXK PDXP PEA15 PEBP1 PFKL PFKM PFKP PFN1 PFN2 PGAM1 PGK1 PGM1 PHB1 PHB2 PHGDH PHYHIP PICALM PIP4K2B PITPNA PKM PLCB1 PLEC PPA1 PPIA PPME1 PPP1R1B PPP1R9B PPP2CB PPP2R1A PPP3CA PPP3CB PPP3R1 PRDM5 PRDX1 PRDX2 PRDX3 PRDX5 PRDX6 PRKACB PRKAR1A PRKAR2B PRKCB PRKCG PRNP PRPS1 PRRT2 PSAP PSAT1 PSD3 PSMA1 PSMA3 PSMA6 PSMC1 PSMC4 PSMC6 PSMD6 PTCD1 PTGES3 PTK6 PTMS PTPN11 PYGB PYGM QDPR RAB10 RAB14 RAB1B RAB21 RAB2A RAB35 RAB3A RAB3B RAB3D RAB5B RAB5C RAB6A RAB7A RAC1 RALB RAN RAP1B RAP2B RASAL1 RPH3A RPL12 RPL15 RPL7 RPS10 RPS18 RPS19 RTN3 RTRAF RTTN RUFY3 S100B SCRN1 SDHC SEPTIN3 SEPTIN4 SEPTIN5 SEPTIN6 SEPTIN7 SEPTIN9 SET SETDB1 SFPQ SFXN3 SFXN5 SH2D4A SH3BGRL3 SH3GL2 SH3GLB2 SHANK1 SIRPA SIRT2 SLC12A5 SLC17A7 SLC1A2 SLC1A3 SLC25A11 SLC25A12 SLC25A22 SLC25A3 SLC25A4 SLC25A6 SLC2A1 SLC2A3 SLC32A1 SLC38A3 SLC3A2 SLC4A10 SLC4A4 SLC6A11 SLC8A1 SNAP25 SNAP91 SNCA SNCB SOD1 SOD2 SPTAN1 SPTB SPTBN1 SRCIN1 SRSF4 STIP1 STMN1 STX1A STX1B STXBP1 SUCLA2 SUCLG1 SV2A SV2B SYN1 SYN2 SYNE1 SYNE2 SYNGR1 SYNJ1 SYP TAGLN3 TALDO1 TCEAL3 TCP1 TF THY1 TIMM10 TKT TMOD2 TNIK TNR TOMM20 TOMM70 TPI1 TUFM TXLNG UBA1 UBB UBE2N UBE2V2 UCHL1 UQCRB UQCRC1 UQCRC2 UQCRFS1 UQCRHL UQCRQ USP24 USP5 UTP20 VAMP2 VAPA VAT1L VBP1 VCAN VCP VDAC1 VDAC2 VDAC3 VIM VPS35 VSNL1 WASF1 WDR1 WDR33 WDR7 YWHAB YWHAE YWHAG YWHAH YWHAQ YWHAZ ZXDB
Column: Table1.DOCX-0-Symbol
Caption: cortex we identified and generated relative expression profiles for 674 proteins (Figure 4A: Table **S1**)  Click here for additional data file

Genes (620): ABAT ACAT1 ACOT7 ACSL6 ACTN1 ACTR2 ACTR3 ACTR3B ADD1 ADD2 ADSS2 AHCYL1 AHSA1 AK1 AKR1A1 ALB ALDH1L1 ALDOA ALDOC AMPH ANK1 ANK2 ANP32A ANXA5 AP1B1 AP2A1 AP2A2 AP2B1 AP2M1 AP2S1 AP3B2 APOA1 APOE APOO APP AQP4 ARF3 ARHGDIA ARPC2 ARPC4 ARPC5L ASRGL1 ATIC ATL1 ATP1A1 ATP1A2 ATP1B1 ATP1B2 ATP2A2 ATP2B2 ATP5F1A ATP5F1B ATP5F1C ATP5F1D ATP5IF1 ATP5ME ATP5MF ATP5MG ATP5PB ATP5PF ATP5PO ATP6V0A1 ATP6V0D1 ATP6V1A ATP6V1B2 ATP6V1C1 ATP6V1E1 ATP6V1F ATP6V1G2 ATP6V1H ATP8A1 BAG6 BAIAP2 BASP1 BCAN BIN1 BRK1 BSN C1QBP CA2 CAB39 CACNA2D1 CADM2 CADM3 CADPS CALB1 CALR CAMK2A CAMK2B CAMK2D CAMK2G CAMKV CAND1 CANX CAP1 CAP2 CAPZA2 CAPZB CCT2 CCT3 CCT4 CCT5 CCT7 CDS2 CEND1 CEP290 CFL1 CISD1 CKB CKM CLASP2 CLDN11 CLTA CLTB CLTC CNP CNRIP1 CNTN1 COL6A2 COPB1 CORO1A COX4I1 COX5B COX6B1 COX6C COX7A2 COXFA4 CPLX1 CPLX2 CPNE4 CPNE6 CRMP1 CRYM CS CSRP1 CTNNA2 CTNNB1 CTNND2 CTTN CYC1 CYCS CYFIP1 CYFIP2 CYRIB DARS1 DBI DBN1 DBNL DCLK1 DCTN2 DDAH1 DDB1 DDX17 DDX3X DHX9 DIRAS2 DLAT DLD DLG1 DLG2 DLG4 DLST DMXL2 DNAH5 DNAJC6 DNM1 DNM1L DNM2 DNM3 DPP6 DPYSL2 DPYSL3 DPYSL4 DPYSL5 DSTN DYNC1H1 DYNC1I1 DYNLL1 DYNLL2 EEF1A1 EEF1A2 EEF1G EEF2 EFHD2 EHD1 EHD3 EIF3I EIF4A1 EIF4A2 EIF4H EIF5A ENDOD1 ENO1 ENO2 ENPP6 EPB41L1 EPB41L2 EPB41L3 EPPK1 ERMN EXOC5 EZR F5 FABP5 FASN FH FKBP1A FLOT2 FMN1 FSCN1 FUS GAD2 GANAB GAP43 GAPDH GATD3 GDA GDAP1L1 GDI1 GDI2 GFAP GLO1 GLOD4 GLUD1 GLUL GMFB GNAI1 GNAI2 GNAO1 GNAQ GNAS GNAZ GNB1 GNB2 GNG12 GOT1 GOT2 GPD1 GPD1L GPD2 GPHN GPI GPM6A GPM6B GRB2 GRIA2 GRM2 GSTM2 GSTM3 GSTM5 H1-4 H2AC6 H2BC15 HAPLN1 HGS HINT1 HK1 HNRNPA1 HNRNPA2B1 HNRNPA3 HNRNPH2 HNRNPK HNRNPL HNRNPU HNRNPUL2 HOMER1 HOOK3 HPCA HPCAL1 HPCAL4 HPRT1 HSD17B10 HSP90AA1 HSP90AB1 HSP90B1 HSPA12A HSPA2 HSPA4 HSPA4L HSPA5 HSPA8 HSPA9 HSPD1 HSPE1 HSPH1 HYDIN HYOU1 ICAM5 IDH2 IDH3A IDH3G IGSF8 IMMT INA ITPKA ITPR1 ITSN1 KCNA2 KCNAB2 KGD4 KHSRP KIF21B KIF27 KIF2A KIF7 KMT2C KPNB1 KTN1 LANCL1 LANCL2 LAP3 LASP1 LDHA LDHB LIN7A LRGUK LSAMP MAG MAP1A MAP1B MAP2 MAP2K1 MAP6 MAPK1 MAPRE2 MAPRE3 MAPT MARCKS MBP MDH1 ME1 ME3 MFN1 MIF MMAA MOBP MOG MORC1 NAP1L4 NAPB NAPG NCALD NCAM1 NCAN NCDN NCEH1 NCKAP1 NCKIPSD NCS1 NDRG2 NDUFA10 NDUFA12 NDUFA2 NDUFA8 NDUFA9 NDUFAB1 NDUFB10 NDUFB6 NDUFC2 NDUFS1 NDUFS2 NDUFS3 NDUFS4 NDUFS5 NDUFS6 NDUFS7 NDUFS8 NDUFV2 NECAB1 NEFH NEFL NEFM NFASC NFU1 NHERF1 NIPSNAP1 NLRP3 NME2 NONO NPEPPS NPM1 NPTN NRAS NRGN NSF NSFL1C NTM NUCB1 NUDC OAT OGDH OPA1 OTUB1 OXCT1 PACSIN1 PAK1 PALM PARK7 PC PCBP2 PCCB PCLO PCMT1 PCP4 PCSK1N PCYOX1L PDHA1 PDHB PDHX PDIA3 PDXK PDXP PEA15 PEBP1 PFKL PFKM PFKP PFN1 PFN2 PGAM1 PGK1 PGM1 PHB1 PHB2 PHGDH PHYHIP PICALM PIP4K2B PITPNA PKM PLCB1 PLEC PPA1 PPFIA3 PPIA PPME1 PPP1R1B PPP1R9B PPP2CB PPP2R1A PPP3CA PPP3CB PPP3R1 PRDX1 PRDX2 PRDX3 PRDX5 PRDX6 PRKACB PRKAR1A PRKAR2B PRKCB PRKCG PRNP PRPS1 PRRT2 PSAP PSAT1 PSD3 PSMA1 PSMA3 PSMA6 PSMC1 PSMC4 PSMC6 PSMD6 PTGES3 PTK6 PTMS PTPN11 PYGB PYGM QDPR RAB10 RAB14 RAB1B RAB21 RAB2A RAB35 RAB3A RAB3D RAB5B RAB5C RAB6A RAB7A RAC1 RALB RAN RAP1B RAP2B RASAL1 RPH3A RPL12 RPL15 RPL7 RPS10 RPS18 RPS19 RPS20 RTN3 RTRAF RTTN RUFY3 S100B SCRN1 SDHC SEPTIN3 SEPTIN4 SEPTIN5 SEPTIN6 SEPTIN7 SEPTIN9 SET SETDB1 SFPQ SFXN3 SFXN5 SH2D4A SH3BGRL3 SH3GL2 SH3GLB2 SIRPA SIRT2 SLC12A5 SLC17A7 SLC1A2 SLC1A3 SLC25A11 SLC25A12 SLC25A22 SLC25A3 SLC25A4 SLC25A6 SLC2A1 SLC2A3 SLC32A1 SLC38A3 SLC3A2 SLC4A10 SLC4A4 SLC6A11 SLC8A1 SNAP25 SNAP91 SNCA SNCB SOD1 SOD2 SPTAN1 SPTB SPTBN1 SRCIN1 SRSF4 STIP1 STMN1 STX1A STX1B STXBP1 SUCLA2 SUCLG1 SV2A SV2B SYN1 SYN2 SYNE1 SYNE2 SYNGR1 SYNJ1 SYP TAGLN3 TALDO1 TCEAL3 TCP1 TF THY1 TIMM10 TKT TMOD2 TNR TOMM70 TPI1 TUFM TXLNG UBA1 UBB UBE2N UBE2V2 UCHL1 UQCRB UQCRC1 UQCRC2 UQCRFS1 UQCRHL UQCRQ USP24 USP5 UTP20 VAMP2 VAPA VAT1L VBP1 VCAN VCP VDAC1 VDAC2 VDAC3 VIM VPS35 VSNL1 WASF1 WDR1 WDR33 WDR7 YWHAB YWHAE YWHAG YWHAH YWHAQ YWHAZ ZXDB
Column: Table2.DOCX-0-Symbol
Caption: the hippocampus 656 proteins were identified and quantified in BTBR mice (Figure 4B: Table **S2**)  Click here for additional data file

Paper: PMC4150363
